Gene lists read by software from the paper's tables and supplementary files (Rummagene). Names were converted to human gene symbols, whatever the organism studied; row order is not kept.

Genes (12): BRIP1, DYRK1A, FANCM, HUWE1, KMT2D, NR5A1, OTX2, PROK2, PROKR2, PROP1, SPRED1, TP63
Column: suptable12_bbaf712.xlsx-Sheet1-Genes

Paper: PMC12790627
